Paper: PMC6698688
Gene lists read by software from the paper's tables and supplementary files (Rummagene). Names were converted to human gene symbols, whatever the organism studied; row order is not kept.

Column: EPI4-4-397-s004.xlsx-Sheet1-Unnamed_2
Caption: at least one gene in each instance associated with a severe early‐onset epilepsy (Table **S3**)  Click here for additional data file
Genes (37): ATP1A3 CACNA1A CDKL5 CHD2 CHRNA2 CLN3 DEPDC5 DOCK7 EEF1A2 EHMT1 FASN GABRB2 GRIN2A HCN1 IQSEC2 KCNB1 NEXMIF PCDH19 PIGN PPT1 PRICKLE1 PURA SCN1A SCN2A SCN3A SCN5A SCN8A SERPINI1 SLC13A5 SLC6A8 SMC1A STXBP1 TCF4 TSC1 TSC2 WDR45 WWOX

Column: EPI4-4-397-s004.xlsx-Sheet1-Unnamed_5
Caption: at least one gene in each instance associated with a severe early‐onset epilepsy (Table **S3**)  Click here for additional data file
Genes (11): CHD2 DEPDC5 KCNQ2 PRRT2 SCN2A SCN9A SLC9A6 SYNGAP1 TCF4 TSC1 UBE3A

Column: EPI4-4-397-s002.xlsx-SupplementaryTable1-gene
Caption: to 80%, while 76 additional genes contributed to the rest (Figure 1c and Table **S1**)  Click here for additional data file
Genes (183): ABAT ADSL AFG2A ALDH5A1 ALDH7A1 ALG13 ARHGEF15 ARHGEF9 ARX ATP1A2 ATP1A3 ATP6AP2 ATRX BRAT1 C12orf57 CACNA1A CACNA1H CACNA2D2 CACNB4 CARS2 CASK CASR CBL CDKL5 CERS1 CHD2 CHRNA2 CHRNA4 CHRNB2 CLCN4 CLN3 CLN5 CLN6 CLN8 CNTN2 CNTNAP2 COQ4 CPA6 CSTB CTSD DEPDC5 DIAPH1 DNAJC5 DNM1 DOCK7 DYRK1A EEF1A2 EFHC1 EHMT1 EPM2A FARS2 FASN FOLR1 FOXG1 FRRS1L GABBR2 GABRA1 GABRB2 GABRB3 GABRD GABRG2 GAL GAMT GATM GLRA1 GNAO1 GOSR2 GPHN GRIN1 GRIN2A GRIN2B HCN1 HDAC8 HNRNPU IER3IP1 IQSEC2 ITPA JMJD1C KANSL1 KCNA1 KCNA2 KCNB1 KCNC1 KCND2 KCNH2 KCNH5 KCNJ10 KCNMA1 KCNQ2 KCNQ3 KCNT1 KCTD7 KPNA7 LGI1 LIAS LMNB2 MBD5 MECP2 MEF2C MFSD8 MTOR NECAP1 NEDD4L NEXMIF NGLY1 NHLRC1 NPRL3 NRXN1 PACS1 PCDH19 PIGA PIGG PIGN PIGO PIGQ PIK3AP1 PLCB1 PNKD PNKP PNPO POLG PPT1 PRDM8 PRICKLE1 PRICKLE2 PRIMA1 PRRT2 PURA RBFOX1 RBFOX3 RELN ROGDI RYR3 SATB2 SCARB2 SCN1A SCN1B SCN2A SCN3A SCN5A SCN8A SCN9A SERPINI1 SETD2 SGCE SIK1 SLC12A5 SLC13A5 SLC19A3 SLC25A12 SLC25A22 SLC2A1 SLC35A2 SLC35A3 SLC6A1 SLC6A8 SLC9A6 SMC1A SNAP25 SNX27 SPTAN1 SRPX2 ST3GAL3 ST3GAL5 STRADA STX1B STXBP1 SYN1 SYNGAP1 SYNJ1 SZT2 TBC1D24 TBL1XR1 TCF4 TPK1 TPP1 TSC1 TSC2 UBE3A WDR45 WWOX ZDHHC9 ZEB2

Column: EPI4-4-397-s003.xlsx-SupplementaryTable2-gene
Caption: study harbored 2101 (11%) variants classified as LP/P and another 16,373 as VUS (Tables **S1**)  Click here for additional data file
Genes (182): ABAT ADSL AFG2A ALDH5A1 ALDH7A1 ALG13 ARHGEF15 ARHGEF9 ARX ATP1A2 ATP1A3 ATP6AP2 ATRX BRAT1 C12orf57 CACNA1A CACNA1H CACNA2D2 CACNB4 CARS2 CASK CASR CBL CDKL5 CERS1 CHD2 CHRNA2 CHRNA4 CHRNB2 CLCN4 CLN3 CLN5 CLN6 CLN8 CNTN2 CNTNAP2 COQ4 CPA6 CSTB CTSD DEPDC5 DIAPH1 DNAJC5 DNM1 DOCK7 DYRK1A EEF1A2 EFHC1 EHMT1 EPM2A FARS2 FASN FOLR1 FOXG1 FRRS1L GABBR2 GABRA1 GABRB2 GABRB3 GABRD GABRG2 GAL GAMT GATM GLRA1 GNAO1 GOSR2 GPHN GRIN1 GRIN2A GRIN2B HCN1 HNRNPU IER3IP1 IQSEC2 ITPA JMJD1C KANSL1 KCNA1 KCNA2 KCNB1 KCNC1 KCND2 KCNH2 KCNH5 KCNJ10 KCNMA1 KCNQ2 KCNQ3 KCNT1 KCTD7 KPNA7 LGI1 LIAS LMNB2 MBD5 MECP2 MEF2C MFSD8 MTOR NECAP1 NEDD4L NEXMIF NGLY1 NHLRC1 NPRL3 NRXN1 PACS1 PCDH19 PIGA PIGG PIGN PIGO PIGQ PIK3AP1 PLCB1 PNKD PNKP PNPO POLG PPT1 PRDM8 PRICKLE1 PRICKLE2 PRIMA1 PRRT2 PURA RBFOX1 RBFOX3 RELN ROGDI RYR3 SATB2 SCARB2 SCN1A SCN1B SCN2A SCN3A SCN5A SCN8A SCN9A SERPINI1 SETD2 SGCE SIK1 SLC12A5 SLC13A5 SLC19A3 SLC25A12 SLC25A22 SLC2A1 SLC35A2 SLC35A3 SLC6A1 SLC6A8 SLC9A6 SMC1A SNAP25 SNX27 SPTAN1 SRPX2 ST3GAL3 ST3GAL5 STRADA STX1B STXBP1 SYN1 SYNGAP1 SYNJ1 SZT2 TBC1D24 TBL1XR1 TCF4 TPK1 TPP1 TSC1 TSC2 UBE3A WDR45 WWOX ZDHHC9 ZEB2

Column: EPI4-4-397-s005.xlsx-Sheet1-Gene
Caption: clinical treatment trials and condition‐specific clinical trials, respectively, based on molecular testing results (Table **S4**)  Click here for additional data file
Genes (16): ATP1A3 CDKL5 CLN3 CLN6 CNTNAP2 DEPDC5 DYRK1A FOXG1 HCN1 MECP2 PCDH19 SLC6A8 ST3GAL5 UBE3A WDR45 WWOX
